Source: Rummagene, which extracts columns of genes from supplementary tables. Genes are given as human symbols even where the study used another organism, and not in the table's order.

Genes (8): CTSB HSD11B1 IGF1 MMP2 MMP9 NQO1 PLAU PPARG
Column: 12672_2024_Article_1532.nxml-Table_1-Proteins

Genes (9): CTSB GAPDH HSD11B1 IGF1 MMP2 MMP9 NQO1 PLAU PPARG
Column: 12672_2024_Article_1532.nxml-Table_2-Gene

Paper: PMC11568095
